Paper: PMC12824664
Gene lists read by software from the paper's tables and supplementary files (Rummagene). Names were converted to human gene symbols, whatever the organism studied; row order is not kept.

Column: BLOOD_BLD-2024-027009-mmc2.xlsx-Sheet1-Neo_gene_list
Genes (321): ABL1, ABL2, ACVR1B, ADGRA2, AKT1, AKT2, AKT3, ALK, AMER1, APC, AR, ARAF, ARFRP1, ARID1A, ARID1B, ARID2, ASXL1, ATM, ATR, ATRX, AURKA, AURKB, AXIN1, AXL, BAP1, BARD1, BCL2, BCL2L1, BCL2L2, BCL6, BCOR, BCORL1, BLM, BRAF, BRCA1, BRCA2, BRD4, BRIP1, BTG1, BTK, CARD11, CBFB, CBL, CCN6, CCND1, CCND2, CCND3, CCNE1, CD274, CD79A, CD79B, CDC73, CDH1, CDK12, CDK4, CDK6, CDK8, CDKN1A, CDKN1B, CDKN2A, CDKN2B, CDKN2C, CEBPA, CHD2, CHD4, CHEK1, CHEK2, CIC, CREBBP, CRKL, CRLF2, CSF1R, CTCF, CTNNA1, CTNNB1, CUL3, CXCR4, CYLD, DAXX, DDR2, DICER1, DNMT3A, DOT1L, EGFR, EMSY, EP300, EPCAM, EPHA3, EPHA5, EPHA7, EPHB1, ERBB2, ERBB3, ERBB4, ERG, ERRFI1, ESR1, EZH2, FANCA, FANCC, FANCD2, FANCE, FANCF, FANCG, FANCL, FAS, FAT1, FBXW7, FGF10, FGF14, FGF19, FGF23, FGF3, FGF4, FGF6, FGFR1, FGFR2, FGFR3, FGFR4, FH, FLCN, FLT1, FLT3, FLT4, FOXL2, FOXP1, FRS2, FUBP1, GABRA6, GATA1, GATA2, GATA3, GATA4, GATA6, GID4, GLI1, GNA11, GNA13, GNAQ, GNAS, GRIN2A, GRM3, GSK3B, H3-3A, HGF, HNF1A, HRAS, HSD3B1, HSP90AA1, IDH1, IDH2, IGF1R, IGF2R, IKBKE, IKZF1, IL7R, INHBA, INPP4B, IRF2, IRF4, IRS2, JAK1, JAK2, JAK3, JUN, KAT6A, KDM5A, KDM5C, KDM6A, KDR, KEAP1, KEL, KIT, KLHL6, KMT2A, KMT2C, KMT2D, KRAS, LMO1, LRP1B, LYN, LZTR1, MAGI2, MAP2K1, MAP2K2, MAP2K4, MAP3K1, MCL1, MDM2, MDM4, MED12, MEF2B, MEN1, MET, MITF, MLH1, MPL, MRE11, MSH2, MSH6, MTOR, MUTYH, MYC, MYCL, MYCN, MYD88, NBN, NF1, NF2, NFE2L2, NFKBIA, NKX2-1, NOTCH1, NOTCH2, NOTCH3, NPM1, NRAS, NSD1, NTRK1, NTRK2, NTRK3, NUP93, PAK3, PALB2, PAX5, PBRM1, PDCD1LG2, PDGFRA, PDGFRB, PDK1, PIK3C2B, PIK3CA, PIK3CB, PIK3CG, PIK3R1, PIK3R2, PLCG2, PMS2, POLD1, POLE, PPP2R1A, PRDM1, PREX2, PRKAR1A, PRKCI, PRKDC, PRKN, PRSS8, PTCH1, PTEN, PTPN11, QKI, RAC1, RAD50, RAD51, RAD51B, RAD51C, RAD51D, RAD54L, RAF1, RANBP2, RARA, RB1, RBM10, RET, RICTOR, RNF43, ROS1, RPTOR, RUNX1, RUNX1T1, SDHA, SDHB, SDHC, SDHD, SETD2, SF3B1, SLIT2, SMAD2, SMAD3, SMAD4, SMARCA4, SMARCB1, SMO, SNCAIP, SOCS1, SOX10, SOX2, SOX9, SPEN, SPOP, SPTA1, SRC, STAG2, STAT3, STAT4, STK11, SUFU, SYK, TAF1, TBX3, TENT5C, TERT, TET2, TGFBR2, TNFAIP3, TNFRSF14, TOP1, TOP2A, TP53, TSC1, TSC2, TSHR, U2AF1, VEGFA, VHL, WT1, XPO1, ZBTB2, ZNF217, ZNF703

Column: BLOOD_BLD-2024-027009-mmc2.xlsx-Sheet1-CGI_gene_list
Genes (215): ABCA13, ABCA3, ABCC4, ABCC9, ABL1, ACTB, ACTN1, ADAM10, ADGRG4, AHR, AKT1, APC, APC2, AQR, ARID1A, ATM, ATP11C, ATP6AP1, B2M, BAP1, BCL10, BCL2, BCL6, BIRC3, BLK, BLNK, BRAF, BRD4, BTK, CARD10, CARD11, CARM1, CCND1, CCND3, CD22, CD36, CD58, CD70, CD79A, CD79B, CDC50A, CDIPT, CDK4, CDKN2A, CDKN2B, CIITA, CNOT6L, COL16A1, CREBBP, CSMD3, CSNK1D, CTNNA2, DCC, DCP1B, DDX21, DGKZ, DHDH, DLC1, DSEL, DTX1, DUSP2, EBF1, EIF2AK4, EP300, EPHA7, ERBB3, ETS1, EZH2, FAS, FAT2, FAT4, FBXO11, FGFR1, FLT1, FOXO1, FOXP1, FYN, GCC2, GNA13, GNAI2, GRB2, GRIN2A, GSK3B, H1-2, H1-4, H1-5, H2BC21, H3C2, H4C1, H4C9, HCK, HRAS, ID3, IGSF1, IKBKB, IKZF1, IKZF3, INPP5B, IRF4, IRF8, ITGB3, ITPK1, ITPKB, ITPR1, ITPR2, JAK1, JAK2, KDM6B, KDR, KIT, KLHL6, KMT2B, KMT2C, KMT2D, KRAS, LRP1, LRP6, LRRC7, LYST, MALT1, MAP2K1, MED12, MEF2B, MLLT6, MRGPRF, MTOR, MYC, MYD88, NFKBIA, NFKBIB, NLK, NOTCH1, NOTCH2, NOX4, NR3C1, NRAS, NSD2, NTRK1, OGDHL, P2RY8, PARP1, PDCD1, PDGFRA, PIK3AP1, PIK3C2A, PIK3C2G, PIK3C3, PIK3CA, PIK3CD, PIK3CG, PIK3R1, PIK3R2, PIKFYVE, PIM1, PLCB1, PLCB4, PLCD1, PLCD3, PLCE1, PLCG2, PLCZ1, POT1, POU2AF1, POU2F2, PRDM1, PRKCA, PRKCB, PRKDC, PTEN, PTPN13, PYHIN1, RAF1, RAPGEF1, RB1, RGS4, RHOA, ROBO2, ROCK2, ROS1, RRAGC, S1PR2, SALL3, SEMA6C, SF3B1, SGK1, SI, SLC17A6, SLC30A4, SMARCA4, SOCS1, SP140, STAT3, STAT6, SYK, SYNJ2, TANK, TBL1XR1, TCF4, TEC, TENM4, TET2, TLR2, TNF, TNFAIP3, TNFRSF11A, TNFRSF14, TNIK, TNRC6B, TP53, TRAF2, TRIM8, UBR5, VAV1, XPO1, ZMYM3

Column: BLOOD_BLD-2024-027009-mmc2.xlsx-Sheet1-Both_Neo_and_CGI
Genes (74): ABL1, APC, ARID1A, ATM, BAP1, BCL2, BCL6, BRAF, BRD4, BTK, CARD11, CCND1, CCND3, CD79A, CD79B, CDK4, CDKN2A, CDKN2B, CREBBP, EP300, EPHA7, ERBB3, EZH2, FAS, FGFR1, FLT1, FOXP1, GNA13, GRIN2A, GSK3B, HRAS, IKZF1, IRF4, JAK1, JAK2, KDR, KIT, KLHL6, KMT2C, KMT2D, KRAS, MAP2K1, MED12, MEF2B, MTOR, MYC, MYD88, NFKBIA, NOTCH1, NOTCH2, NRAS, NTRK1, PDGFRA, PIK3CA, PIK3CG, PIK3R1, PIK3R2, PLCG2, PRDM1, PRKDC, PTEN, RAF1, RB1, ROS1, SF3B1, SMARCA4, SOCS1, STAT3, SYK, TET2, TNFAIP3, TNFRSF14, TP53, XPO1

Column: BLOOD_BLD-2024-027009-mmc3.xlsx-1-Unnamed_0
Genes (25): ARID1A, ATM, BCL2, BRAF, BTK, CARD11, CCND3, CDKN2A, CIT, CREBBP, EP300, EZH2, KMT2D, KRAS, MAP2K1, MED12, MYC, NOTCH1, NRAS, PIK3CA, PIK3R1, PLCG2, SF3B1, TP53, XPO1

Column: BLOOD_BLD-2024-027009-mmc4.xlsx-Sheet_1-hugo_symbol
Genes (190): ABL1, ABL2, ADGRA2, AKT3, ALK, AMER1, APC, AR, ARAF, ARID1A, ARID1B, ARID2, ASXL1, ATM, ATR, AURKA, BAP1, BARD1, BCL2, BCL6, BCOR, BCORL1, BIRC3, BLM, BRAF, BRCA1, BRCA2, BRD4, BTG1, BTK, CARD11, CBFB, CBL, CCND1, CCND2, CCND3, CCNE1, CDH1, CDKN1B, CDKN2A, CDKN2B, CHD2, CIC, CREBBP, CRLF2, CSF1R, CTNNA1, CUL3, CXCR4, DAXX, DDR2, DNMT3A, DOT1L, EGFR, EMSY, EP300, EPHB1, ERBB3, ERBB4, ERG, ESR1, EZH2, FANCA, FANCC, FANCD2, FANCG, FANCL, FAT1, FBXW7, FGF3, FGFR1, FGFR3, FGFR4, FH, FLCN, FLT4, FUBP1, GATA3, GATA6, GNA11, GNAQ, GNAS, GRM3, HGF, HRAS, HSD3B1, HSP90AA1, IGF1R, IKBKE, IL7R, INPP4B, IRF4, IRS2, JAK1, JAK2, JAK3, KAT6A, KDM5C, KDM6A, KDR, KEAP1, KEL, KIT, KLHL6, KMT2A, KMT2C, KMT2D, KRAS, LRP1B, LZTR1, MAGI2, MAP2K1, MAP2K4, MED12, MET, MITF, MPL, MSH2, MSH6, MTOR, MUTYH, MYC, NBN, NF1, NOTCH1, NOTCH2, NOTCH3, NRAS, NSD1, NTRK1, NUP93, PALB2, PAX5, PDGFRA, PDGFRB, PDK1, PIK3C2B, PIK3CA, PIK3CB, PIK3CG, PLCG2, PMS2, POLE, POT1, PPP2R1A, PRDM1, PREX2, PRKCI, PRKDC, PTCH1, RAC1, RAD50, RAD51C, RAD54L, RAF1, RANBP2, RARA, RB1, RBM10, RET, RICTOR, RNF43, ROS1, SDHA, SETD2, SF3B1, SLIT2, SMAD2, SMARCA4, SMARCB1, SNCAIP, SP140, SPEN, SPTA1, TAF1, TCF4, TENT5C, TET2, TNFAIP3, TNFRSF14, TOP2A, TP53, TSC1, TSC2, TSHR, U2AF1, VEGFA, WT1, XPO1, ZNF217

Column: BLOOD_BLD-2024-027009-mmc5.xlsx-Sheet_1-hugo_symbol
Genes (373): ABL1, ABL2, ABRAXAS1, ADGRA2, AKT2, AKT3, ALK, ALOX12B, AMER1, ANKRD11, ANKRD26, APC, ARAF, ARID1A, ARID1B, ARID2, ARID5B, ASXL1, ASXL2, ATM, ATR, ATRX, AURKA, AURKB, AXIN1, AXIN2, B2M, BAP1, BARD1, BBC3, BCL10, BCL2, BCL2L1, BCL2L11, BCL6, BCOR, BCORL1, BCR, BIRC3, BLM, BMPR1A, BRAF, BRCA1, BRCA2, BRD4, BRIP1, BTG1, BTK, CARD11, CBL, CCND1, CCND2, CCND3, CCNE1, CD74, CD79B, CDC73, CDK12, CDKN1A, CDKN1B, CDKN2A, CDKN2C, CHD2, CHD4, CHEK1, CHEK2, CIC, CREBBP, CRLF2, CSF1R, CSF3R, CSNK1A1, CTCF, CTLA4, CTNNA1, CTNNB1, CUL3, CUX1, CXCR4, CYLD, DAXX, DDR2, DICER1, DIS3, DNAJB1, DNMT1, DNMT3A, DNMT3B, DOT1L, E2F3, EGFR, EIF1AX, EIF4A2, EMSY, EP300, EPCAM, EPHA3, EPHA5, EPHA7, EPHB1, ERBB2, ERBB3, ERBB4, ERCC2, ERCC3, ERG, ESR1, ETS1, ETV1, ETV4, ETV5, ETV6, EWSR1, EZH2, FANCA, FANCD2, FANCG, FANCI, FAS, FAT1, FBXW7, FGF10, FGF14, FGF2, FGF3, FGF6, FGF9, FGFR1, FGFR2, FGFR3, FLCN, FLI1, FLT1, FLT3, FLT4, FOXL2, FOXP1, FRS2, FUBP1, FYN, GABRA6, GATA2, GATA3, GATA6, GEN1, GLI1, GNA13, GNAQ, GNAS, GPS2, GRIN2A, GRM3, H1-2, H3-3A, H3C11, H3C12, H3C3, HGF, HNF1A, HNRNPK, HOXB13, HSP90AA1, ICOSLG, ID3, IFNGR1, IGF1, IGF1R, IGF2, IKBKE, IKZF1, IL7R, INHA, INHBA, INPP4A, INPP4B, INSR, IRF4, IRS1, JAK1, JAK2, JUN, KAT6A, KDM5A, KDM5C, KDM6A, KDR, KEAP1, KEL, KIF5B, KIT, KLHL6, KMT2A, KRAS, LAMP1, LATS1, LATS2, LMO1, LRP1B, LYN, LZTR1, MAGI2, MAP2K1, MAP2K2, MAP2K4, MAP3K1, MAP3K13, MAP3K14, MCL1, MDM2, MDM4, MED12, MEF2B, MEN1, MET, MGA, MITF, MLLT3, MSH2, MSH3, MSH6, MST1, MST1R, MTOR, MUTYH, MYC, MYCN, MYD88, NAB2, NBN, NCOR1, NF1, NF2, NKX2-1, NOTCH1, NOTCH2, NOTCH3, NOTCH4, NPM1, NRAS, NRG1, NSD1, NTRK1, NTRK2, NTRK3, NUP93, NUTM1, PAK1, PAK3, PAK5, PALB2, PARP1, PAX3, PAX5, PAX7, PAX8, PBRM1, PDGFRA, PDGFRB, PDK1, PHF6, PHOX2B, PIK3C2B, PIK3C2G, PIK3C3, PIK3CA, PIK3CB, PIK3CD, PIK3CG, PIK3R1, PIK3R2, PIM1, PLCG2, PMAIP1, PMS1, POLD1, POLE, POLR1G, PPARG, PPM1D, PPP2R1A, PPP2R2A, PPP6C, PRDM1, PREX2, PRKDC, PRKN, PRSS8, PTCH1, PTPN11, PTPRD, PTPRS, PTPRT, RAC1, RAD50, RAD51C, RAD54L, RAF1, RANBP2, RASA1, RB1, RBM10, RET, RICTOR, RIT1, RNF43, ROS1, RPS6KA4, RPS6KB2, RUNX1, RUNX1T1, SDHA, SDHB, SETBP1, SETD2, SF3B1, SH2B3, SLIT2, SLX4, SMAD3, SMAD4, SMARCA4, SMARCB1, SMARCD1, SMC1A, SMC3, SMO, SNCAIP, SOX10, SOX17, SOX9, SPEN, SPTA1, SRC, SRSF2, STAG1, STAG2, STAT3, STAT4, STAT5A, STAT5B, SUFU, SUZ12, SYK, TAF1, TBX3, TCF3, TCF7L2, TENT5C, TET1, TET2, TFE3, TGFBR1, TGFBR2, TMEM127, TMPRSS2, TNFAIP3, TOP1, TOP2A, TP53, TP63, TRAF2, TSC1, TSC2, TSHR, U2AF1, WT1, XIAP, XPO1, YES1, ZBTB7A, ZFHX3, ZNF703, ZRSR2
